Paper: PMC3315470
Source: Rummagene, which extracts columns of genes from supplementary tables. Genes are given as human symbols even where the study used another organism, and not in the table's order.

Column: pgen.1002607.pdf-0-Nearest
Genes (12): CDH13, TRIB1, VEGFA, LYPLAL1, PEPD, TSC22D2, DNAH10, CMIP, HCAR2, ADIPOQ, PDE3A, GNL3

Column: pgen.1002607.pdf-1-LYPLAL1
Genes (8): PEPD, ADIPOQ, IRS1, CMIP, TRIB1, CDH13, HCAR2, GNL3

Column: pgen.1002607.s010.pdf-1-Closest_Gene
Caption: the significantly associated variants identified here demonstrated associations with T2D and its related traits (**Table S7A, S7B, S7C**)  Association results of nominally significant SNPs with Type 2 Diabetes in the DIAGRAM+ Consortium. EA: Effect Allele, NEA: Non-Effect Allele. B) Association results of nominally significant SNPs with diabetes-related traits in the MAGIC Consortium. Fasting glucose and 2 h glucose in mmol/L; Insulin in pmol/L, EA: Effect Allele, NEA: Non-Effect Allele. C) Association results of nominally significant SNPs with diabetes-related traits in the GIANT and Body fat GWAS consortia. The beta expressed in inverse normally transformed BMI units (i.e. interpretable as SD or Z-score), shows the change in BMI per additional effect allele.,*Results that are statistically significant, accounting for the number of independent SNPs, are highlighted in bold., EA: Effect Allele, NEA: Non-Effect Allele, EA-Freq: Frequency of Effect Allele. D) Association results of nominally significant SNPs with lipid traits in the GLGC Consortium. For these traits the effect size is in SD units, based on standard error-weighted meta-analysis. *Results that are statistically significant, accounting for the number of independent SNPs are highlighted in bold., EA: Effect Allele, NEA: Non-Effect Allele, EA-Freq: Frequency of Effect Allele.(PDF)  Click here for additional data file
Genes (14): CCDC92, TSC22D2, ITIH3, ITIH4, CLIP1, ZNF664, GNL3, PDE3A, KNG1, ADIPOQ, ATP6V0A2, ITIH1, HCAR2, DNAH10

Column: pgen.1002607.s010.pdf-3-Closest_Gene
Genes (16): PBRM1, DNAH10, ITIH4, ATP6V0A2, NEK4, ITIH1, NT5DC2, KNG1, STAB1, HCAR2, PDE3A, RFC4, EIF4A2, GNL3, ITIH3, CLIP1

Column: pgen.1002607.s010.pdf-8-Closest_Gene
Genes (10): TRIB1, GNL3, PBRM1, KNG1, NT5DC2, RFC4, ITIH3, TSC22D2, STAB1, EIF4A2

Column: pgen.1002607.s010.pdf-10-PDE3A
Genes (5): HCAR2, PDE3A, CLIP1, DNAH10, ATP6V0A2
